Gene lists read by software from the paper's tables and supplementary files (Rummagene). Names were converted to human gene symbols, whatever the organism studied; row order is not kept.

Genes (5): IL10, IL6, CXCL10, CRP, TNF
Column: 41467_2024_53220_MOESM4_ESM.xlsx-Fig4A-Unnamed_1

Paper: PMC11685978
